Gene lists read by software from the paper's tables and supplementary files (Rummagene). Names were converted to human gene symbols, whatever the organism studied; row order is not kept.

Genes (32): ATG5, BAX, CALR, CASP1, CASP8, CD4, CD8A, CD8B, CXCR3, EIF2AK3, ENTPD1, FOXP3, HMGB1, HSP90AA1, IFNB1, IFNG, IFNGR1, IL10, IL17A, IL1B, IL1R1, IL6, LY96, MYD88, NLRP3, NT5E, P2RX7, PDIA3, PIK3CA, PRF1, TLR4, TNF
Column: Table1.XLSX-Sheet1-IL17RA
Caption: Click here for additional data file

Paper: PMC9532744
